Source: Rummagene, which extracts columns of genes from supplementary tables. Genes are given as human symbols even where the study used another organism, and not in the table's order.

Genes (71): ACO1, ACSL6, AFF4, ARK2N, ASF1A, ASPHD2, BRCA2, CD4, CHI3L1, CNIH3, CSRP2, CTSG, CXCL10, CXCR6, CYP11A1, DCLK1, DISP3, DPP10, ELOC, EPHB6, FCGR3A, FGA, FRAT1, GABBR2, GBP4, GZMH, HCFC2, HSD17B11, IL1B, IL7, INHA, KBTBD6, KCNQ2, KPNA3, LRRC4C, LSAMP, LTF, MAP6, MARCKSL1, MARS2, MGAT1, MTMR12, PENK, PICALM, PLA1A, PLAC9, PLEKHA3, PNMA2, PPIA, PRRT1, RARS2, RP2, RSF1, RSRC1, S100A12, S100A8, SELPLG, SHFL, SMTNL2, SOD2, SPG11, STIL, SYNRG, TIMD4, TP53BP1, TUBA1A, UNC13D, WDR75, XRCC2, ZEB2, ZNF134
Column: 1471-2164-14-36-S2.xls-SA24T0_v_SA72T0-Gene_Symbol
Caption: confirm that the variation between udder quarters was due only to events occurring in EC**2**  Additional file 2List of clones exhibiting statistically significant differential expression between control quarters from cows infected with S. aureus for 24 and 72 hours. An excel file listing the 115 clones, representing 76 known genes, exhibiting differential expression between control quarters from cows infected with S. aureus for 24 (SA24T0) and 72 hours (SA72T0) (fold difference ≥ 2, P < 0.01). The fold differences between the control quarters from animals infected with S. aureus for 24 hours (SA24T0) or 72 hours (SA72T0) are displayed as a positive number when SA24T0>SA72T0 (highlighted in orange) and a negative number when SA72T0>SA24T0 (highlighted in green). Genes shown in bold are represented by more than one clone. The calculated P values are included  Click here for file

Genes (26): ACSL6, AFF4, ASF1A, BRCA2, CD4, CSRP2, CTSG, CXCL10, CYP11A1, FCGR3A, FGA, GBP4, GZMH, IL1B, IL7, INHA, LRRC4C, LTF, PENK, S100A12, S100A8, SOD2, STIL, TP53BP1, XRCC2, ZEB2
Column: 1471-2164-14-36.nxml--Gene_symbol
Caption: were designed for each gene using Primer3 [57] and Netprimer (Biosoft International) software (Table **4**)  Details of the oligonucleotides used for the quantitative RT-PCR analysisABCG2BTG1CD4CXCL2CXCL12FKBP5FRAT1IDH1LTFLCN2LBPMGAT1S100A8S100A12TGFB1XDHCHAMP1

Genes (17): ABCG2, BTG1, CD4, CHAMP1, CXCL12, CXCL2, FKBP5, FRAT1, IDH1, LBP, LCN2, LTF, MGAT1, S100A12, S100A8, TGFB1, XDH
Column: 1471-2164-14-36.nxml--Gene_Symbol; 1471-2164-14-36.pdf-11-Gene_Symbol

Genes (180): ABCG2, ACSF2, ADH6, AGPAT1, AGT, AKR1C2, AMOT, ARAF, ARPC5L, ASAP1, ASCC1, ATF4, B4GALT1, BAX, BTG1, BZW2, C12orf43, C1QTNF5, C20orf96, CALR, CBS, CCNY, CD74, CEBPG, CFD, CHI3L2, CNN1, COL3A1, CSF2, CTSD, CXCL12, CXCL2, DACT3, DHRS1, DNAJC12, DYNLT1, DYRK1A, EIF1, EIF1B, EIF3D, EIF4A2, EMC6, EMCN, EMP1, FCGR2A, FEZ1, FKBP5, FLNA, GABARAPL1, GADD45G, GALNT18, GFPT1, GLMN, GLUL, GNG2, GOT2, GSK3B, GSTM1, H2AC6, HIF1A, HLA-DRA, HMGCL, HNRNPDL, HSP90AB1, HSPD1, IDH1, IDS, IFITM3, IGLL1, INTS6, ISG20L2, JAK1, KCNK1, KIAA0586, LAMC2, LASP1, LBP, LCN2, LEPROT, LIPE, LPIN1, LRATD1, LRRC4C, LRRN3, MANSC1, MAP7D1, MAX, MCAM, MID1IP1, MLEC, MRPL32, MT1A, MT2A, MYH11, MYL9, MYO9B, NDP, NIFK, NOC2L, NOL4L, NPR2, NUPR1, NXPE3, OAF, PAFAH1B2, PCGF1, PDPK1, PER1, PHLPP1, PIGR, PIR, PMEPA1, PMVK, POMT2, POR, PPP1R9B, PPP2R2C, PPP3CC, PRPSAP1, PSPH, PVALB, RAB11FIP1, RAB43, RAP1GDS1, RCL1, RECQL5, RNF157, RPS27L, RSL1D1, SALL2, SAT1, SDR39U1, SDS, SEC24D, SELENOP, SENP2, SETD7, SEZ6L2, SFRP2, SHPK, SLC18A2, SLC38A3, SLC38A7, SLC3A2, SLC60A1, SLC7A8, SNRPG, SNTA1, SPARC, SPOUT1, STAT3, STC1, STOM, TAF1D, TAX1BP1, TCEA2, TEK, TFPI2, TGFB1, THY1, TLE4, TMCC3, TMEM106B, TMEM164, TMEM216, TPM2, TRIB3, TSC22D3, TTC9B, TYMS, UTP14A, VIM, VSIR, WASHC3, WIPF1, WIPI1, XDH, YBX3, ZC4H2, ZCCHC17
Column: 1471-2164-14-36-S1.xls-EC24T0_v_SA24T0-Gene_Symbol
Caption: control quarters (FDR ≤ 0.05, fold difference ≥ 2). The 255 clones, of which 2**1**  Additional file 1List of clones exhibiting statistically significant differential expression between control quarters from E. coli and S. aureus infected cows. An excel file listing the 255 clones, representing 187 known genes, exhibiting differential expression between control quarters from E. coli and S. aureus infected cows (fold difference ≥ 2, FDR < 0.05). The fold differences between the control quarters from E. coli (EC24T0) and S. aureus (SA24T0) infected cattle are displayed as a positive number when EC24T0>SA24T0 (highlighted in orange) and a negative number when SA24T0>EC24T0 (highlighted in green). Genes shown in bold are represented by more than one clone. The calculated FDR values are included  Click here for file

Genes (21): ACSL6, AFF4, ASF1A, BRCA2, CSRP2, CXCL10, CYP11A1, FGA, GZMH, IL1B, IL7, INHA, LRRC4C, PENK, S100A12, S100A8, SOD2, STIL, TP53BP1, XRCC2, ZEB2
Column: 1471-2164-14-36.pdf-4-Gene_symbol

Paper: PMC3598231
